Paper: PMC5132071
Source: Rummagene, which extracts columns of genes from supplementary tables. Genes are given as human symbols even where the study used another organism, and not in the table's order.

Column: AJT-16-3443-s001.docx-3-Gene_Symbol
Caption: Data S1: Materials and methods. Table S1: Genes whose expression is affected by immunosuppressive drugs (Excel file attached at the end). Table S2: Distribution of drug regimen in stable patients. Table S3: Detailed clinical description of GAMBIT tolerant patients. GAMBIT, Genetic Analysis of Molecular Biomarkers of Immunological Tolerance. Table S4: Assay list used for the RT‐qPCR test of the Indices of Tolerance gene list. RT‐qPCR, reverse transcription quantitative real‐time polymerase chain reaction. Table S5: Gene list (reliable signal) with assay description used in the Fluidigm platform for ElasticNet selection of the immunosuppression‐free signature. Table S6: Clinical and demographic characteristics of stable patients from the GAMBIT study classified as tolerant with the IoT and IS‐IE signatures (classification match only in two patients). GAMBIT, Genetic Analysis of Molecular Biomarkers of Immunological Tolerance; IoT, Indices of Tolerance; IS‐IE, Immunosuppression‐independent expression. Table S7: Effects of IS drugs on predicted probability of tolerance according to the IoT and IS‐IE signatures in stable patients from the GAMBIT study. IS, Immunosuppression; IoT, Indices of Tolerance; IS‐IE, Immunosuppression independent gene expression: GAMBIT, Genetic Analysis of Molecular Biomarkers of Immunological Tolerance . Table S8: Predicted probability of tolerance in tolerant patients and healthy controls in relation to the cutoff. Figure S1: Percentage of T cells (CD3+ cells within the live lymphocyte gate) in peripheral blood of patients from the GAMBIT cohort. GAMBIT, Genetic Analysis of Molecular Biomarkers of Immunological Tolerance . Figure S2: Gating strategy for transitional B cells in the flow cytometer. Figure S3: Absolute number of CD24hiCD38hi (transitional B cells) within the live CD20+ CD19+ B lymphocytes and CD27‐IgD+IgM+ gate in peripheral blood of patients from the GAMBIT study, cohort 2. GAMBIT, Genetic Analysis of Molecular Biomarkers of Immunological Tolerance. Figure S4: Estimated probability of tolerance is stable over time  Click here for additional data file
Genes (15): IRF2, CISH, POLR2D, RELB, PPIL3, DNMT3A, AP5S1, TSC22D3, TNFAIP1, CHCHD7, SRGAP2, HP, PDE4B, CD79B, SEC24D
